Paper: PMC12047050
Source: Rummagene, which extracts columns of genes from supplementary tables. Genes are given as human symbols even where the study used another organism, and not in the table's order.

Column: ijn-20-5407.nxml-Table_1-Name
Genes (10): BCL2 ERBB2 EGFR CTNNB1 MMP9 CASP3 CCND1 PTGS2 PPARG AKT1
